Gene lists read by software from the paper's tables and supplementary files (Rummagene). Names were converted to human gene symbols, whatever the organism studied; row order is not kept.

Genes (591): CABLES1 UPP1 JAG1 ERO1A KAT2B FSTL1 SRSF6 CTSH FLAD1 ITPRID2 ANPEP CKMT1B S100P AQP9 POLE3 TGFA CRABP2 PRSS8 CKLF PLEK2 PCCB JOSD1 KRT14 LSS TYSND1 DRG1 CXXC5 RPL29 DEFB103B GLIPR1 TGFBI NUP37 TMPRSS4 CRIP1 SLC25A23 PPP4R4 ORC5 ABCC3 GPX2 BAMBI FLRT2 DCUN1D3 HSPA8 GNA15 HSPH1 GSDMC STOM OPN3 LHX6 TAGLN2 FOXD1 P3H2 KLF9 AKR1C3 TUFM CCDC34 S100A4 IL1R2 SPRR1B CKB KRT16 NME1 SCARB1 PUS7 MCM4 UCHL1 LAGE3 SPRY2 SRPX MSN LCN2 SLC44A2 OSTM1 RPL4 CRCT1 MT1X ABLIM1 SBSN PHF11 ADAM19 CDCA7 PPP3CC TXNDC17 HS3ST2 RASIP1 TJP3 LRRFIP2 COL17A1 PI3 ARRDC1 SMTN LEMD1 ACKR3 LARGE1 ITGA5 LRRC49 RALA FAM3C RAI14 FOXA1 MAGOH PYCARD UCHL5 CENPV NOP56 CADM1 MFAP5 FBN2 SOCS1 HINT2 NCEH1 QPCT MDK PRIM1 PSAT1 FASN LAMA3 PA2G4 IER3 GPX3 CSTB NDRG4 LGALS7 SLC7A8 IGFL2 PYCR1 MOCOS NSG1 CD99 PPIH RARRES1 HSPA2 PLAAT4 EPCAM SSRP1 CSTA INPP1 LYST GMPS TSPAN13 MLPH CAVIN3 TPST1 NT5E CALML3 BMP2 G0S2 SLCO4A1 TLCD1 SNRPF SLC44A4 SLFN11 PUM3 LCP1 DDX47 MRPL40 ATP5MK MAL2 SERPINB3 DUSP14 TNS3 CDA CMTM3 SCG5 FHL1 KLK6 DCBLD2 FXYD5 MMP10 CYP2S1 ZBED2 ATP2B4 CYP27B1 BSCL2 HLA-B ASNS HDHD5 CUTA TOMM20 TAGLN PLAU SERPINB7 ACTN4 RHOBTB3 CDKN2A TFAP2A NCF2 CCND1 TBX3 PDLIM7 RFTN1 PLEKHF1 NDRG1 RNF144A MRPL24 PPL PLIN2 SH3PXD2A MAFF CITED4 LARP6 ATP6V1C2 IRX3 RSL1D1 TACC1 IFNK TJP2 HSD17B8 IMPDH2 GJB3 PSMD2 CYP1B1 EIF4EBP3 LSM5 CDSN SLC39A8 TMEM158 TCEAL4 UTP4 FOXO3 ALKBH2 LYPD6 CA2 GM2A HLA-C KLK7 ALDH1A3 SDC4 EFEMP1 COL8A1 TTLL11 PRAC1 GDF15 RNF212 P4HA2 TPM2 HSD17B2 CST6 SH3KBP1 COPS3 FTH1 GLDC F12 NAV3 PERP RHCG TMX2 TNFRSF25 LCE3D CLIP2 KCNN4 BMS1 KCNG1 METTL1 ADAMTS1 FN1 RPA3 MMP1 GPRC5A LMNA DHRS7 RANBP1 ZBTB32 KRT18 TRIM5 RCC2 PLIN3 PARP4 C1QBP RND3 RTL8C EVA1A POLR1D KRT5 MYO5C ZP4 MAOA IGF2R TNNT1 MYEOV RPF2 ZNF365 CCT2 ABCG1 CREG1 TCEAL9 IL1B PRDM8 CRIP2 LPXN TST TP53BP2 COL22A1 DRAM1 LACTB2 GSR TMEM98 CYGB HBQ1 KRT17 EDN1 ANTXR2 MTAP UBALD2 EMP3 FOXQ1 GJB2 HLA-A FADS1 EPRS1 POLD2 STOML2 NEFH RGS20 TMEM200A IL1A CD59 CAP1 TCEA3 LHFPL2 NAT10 RXRA DSG3 LPIN1 NOLC1 KRT34 PPP1R3C ANG FAM180A PMM1 NIBAN1 SELENOP WDR74 CYBA GADD45A CYBRD1 SPRR1A P3H3 GSTO2 RNASE7 CRYAB NRCAM FKBP1A CD70 CRB3 KRT13 ELF3 MIB2 MUC20 KYNU ZC3HAV1 PPP2R2C ZP3 CTXN1 GOT1 PKP1 EBI3 PCNA CHAC1 SPRR2A ADAM8 APEX1 PTGS2 ACADM CDCP1 SRGN SEC14L2 PGD KRT6B DPYSL2 CYB5A MRPS27 NUAK1 SCNN1D CBX6 WDR12 HSPA1B BRIX1 CDH11 CDC42EP5 SERPINA1 IGF2BP3 S100A3 PEA15 TNFAIP3 SLC16A5 DHRS3 IFI27 RPP25 NDN IL23A GNAI2 CKMT1A CSE1L MFGE8 NAV1 SQLE SPRR3 ERCC1 RRAS ROBO3 CHRNB1 MCUB WNT5A LDOC1 NOP58 LAMC2 ST3GAL5 TMBIM1 SDCBP POU2F2 IL13RA2 PSCA TGIF1 MRPL21 LYAR DSP AKR1B1 FEZ1 LAMP2 SLC31A2 ANXA5 ASS1 IGFBP2 GPNMB PDPN DUOXA2 SNRPB DDX21 SLCO2A1 EFNB1 SNAI2 STK39 MTRR LAMB3 STMN3 LAPTM4B DPCD TICAM1 RAB32 PLCD1 GNL2 UNG CKS1B FBXO32 STAMBPL1 APRT BNC1 NUP107 PPP2R2B TCEAL3 FTL TUBB MRRF SERPINB5 MSMO1 SH3BGRL3 MARCHF4 RFC5 NOP16 OXSR1 NLRP2 ADRB2 SLC2A1 SERPINB2 GAS6 HTRA1 S100A6 SPINK6 XPC IFITM1 MAPRE2 SFN KRT6C IL36RN WNT7A LYRM1 GALNT5 CARHSP1 GSTT1 RRM1 FBXO2 PTGR1 HLA-G PGM3 TMEM40 SLC7A2 SGCE IL6 FOLR3 DHDH RAB11FIP5 VEGFC CLDN14 CCL5 HSPD1 SHMT2 MRPL3 PBX4 NETO2 SORT1 MGLL TCN1 CLCA4 BZW2 S100A8 S100A9 LTBP3 DDX10 ATP5MC2 TXNIP SERPINE2 RPL6 REC8 CMTM4 FSTL3 TNFAIP2 NME3 CYP2J2 TSPAN5 HNRNPAB CEACAM6 HES4 PXYLP1 PLA2G4A KHDRBS3 CALU TNFRSF6B TUSC3 ABCA1 SPOCK1 IFIT2 ADAMTS6 ARMCX1 GABRP KRT75 P2RX4 RGS12 IGFBP7 MSLN MIX23 CBS PNPO CAB39 CLDN7 RABAC1 E2F7 DKC1 ARFGAP3 CTSB VIM COL5A1 RPS3 CYP1A1 ECI1 TMPRSS11D IL36G SELENOM CTSC COL7A1 ANXA2 DHRS9 CDKN1A KRT7 BCCIP SCNN1A DGKA ARHGEF3 SLC6A14 CSF2 GCNT3 ETFB GAL TRAP1 ITM2B PHGDH SUPT16H SPARC PINK1 CCDC92 SAT1 SDC1 GK EMG1 ATOSB CXCL16 BOP1 SERPINE1 DPYSL3 MCM2 POLR2G
Column: pone.0017848.s008.xls-Sheet_1-Unnamed_14
Caption: unique genes, designated “HPV signature genes” (union of genes in Venn diagram Fig. 2A, **Table S2**)  HPV signature genes.(XLS)  Click here for additional data file

Paper: PMC3056770
